Paper: PMC10770953
Gene lists read by software from the paper's tables and supplementary files (Rummagene). Names were converted to human gene symbols, whatever the organism studied; row order is not kept.

Column: Data_Sheet_5.csv--Ensembl_ID
Caption: GSE43292 differentially expressed genes  Click here for additional data file
Genes (94): ACADL ACP5 ACTC1 ADAMDEC1 ADGRL3 ANGPTL1 ANPEP AQP9 ATP6V0D2 ATRNL1 C7 CARTPT CASQ2 CCR1 CD163 CD180 CD36 CD52 CHI3L1 CNN1 CNTN1 CNTN3 CNTN4 CR1 CXCL10 CYTIP DCSTAMP DPP4 EMCN FABP4 FHL5 FIBIN FREM1 FRK GRIA1 GRIA2 HMOX1 IBSP IL1RN IL31RA ITGAX ITLN1 JCHAIN KMO KYNU LGI1 LRRN1 MME MMP12 MMP7 MMP8 MMP9 MMRN1 MRAP2 MYOCD MYOM1 NEGR1 NEXN NLGN1 NPL NPNT NPR1 NPR3 NPY1R PALS2 PCDH11Y PCDH20 PDZRN3 PLA2G7 PLCB4 PLD5 PLIN2 PLN POU2AF1 PRDM1 PRUNE2 RGS1 RPS6KA6 RYR2 SBSPON SCRG1 SEL1L3 SELE SEMA3D SLC22A3 SLC28A3 SLC2A12 TCEAL2 THRB TLCD4 TM4SF18 TPH1 TTLL7 UNC13C

Column: Data_Sheet_5.csv--Symbol
Caption: GSE43292 differentially expressed genes  Click here for additional data file
Genes (92): ACADL ACP5 ACTC1 ADAMDEC1 ADGRL3 ANGPTL1 ANPEP AQP9 ATP6V0D2 ATRNL1 C7 CARTPT CASQ2 CCR1 CD163 CD180 CD36 CD52 CHI3L1 CNN1 CNTN1 CNTN3 CNTN4 CR1 CYTIP DCSTAMP DPP4 EMCN FABP4 FHL5 FIBIN FREM1 FRK GRIA1 GRIA2 HMOX1 IBSP IL1RN IL31RA ITGAX ITLN1 JCHAIN KMO KYNU LGI1 MME MMP12 MMP7 MMP8 MMP9 MMRN1 MRAP2 MYOCD MYOM1 NEGR1 NEXN NLGN1 NPL NPNT NPR1 NPR3 NPY1R PCDH11Y PCDH20 PDZRN3 PLA2G7 PLCB4 PLD5 PLIN2 PLN POU2AF1 PRDM1 PRUNE2 RGS1 RPS6KA6 RYR2 SBSPON SCRG1 SEL1L3 SELE SEMA3D SLC22A3 SLC28A3 SLC2A12 TCEAL2 TDO2 THRB TLCD4 TM4SF18 TPH1 TTLL7 UNC13C

Column: Data_Sheet_7.csv--Symbol
Caption: GSE28829 differentially expressed genes  Click here for additional data file
Genes (224): ABCA1 ACADL ACP5 ADAM28 ADAMDEC1 ADAP2 ADRA2A AIF1 ALOX5AP AMIGO2 ANGPTL1 ANPEP APCDD1 APOE AQP9 ARHGAP18 ARL4A ATP1A2 BAMBI BCL2A1 C1QA C1QB C1QC C2 C3AR1 C3orf70 C5AR1 CAB39L CAPG CASQ2 CCL18 CCL19 CCL3L3 CCL4 CCL5 CCL8 CCR1 CD14 CD163 CD37 CD48 CD52 CD53 CD74 CD83 CD84 CD86 CFI CHI3L1 CHI3L2 CLEC2B CLEC5A CLSTN2 CNN1 COLEC12 CORO1A CP CPM CPVL CRYBG1 CSF1R CSF2RB CTSC CTSS CX3CR1 CXCL14 CXCL16 CXCL2 CXCL8 CXCR4 CYBA CYBB CYP1B1 CYTIP DENND2D DEPTOR DOCK2 EDN1 EMILIN2 EPB41L3 EVI2A F13A1 FAM20A FBP1 FCER1G FCGBP FCGR2A FCGR2C FCGR3A FERMT3 FIBIN FYB1 GALNT6 GET1-SH3BGR GIMAP2 GIMAP4 GIMAP6 GIMAP7 GMFG GPR183 GPR34 HAVCR2 HCK HCLS1 HK2 HLA-DMA HLA-DMB HLA-DPA1 HLA-DPB1 HLA-DQA1 HLA-DQB1 HLA-DRA HLA-DRB1 HLA-DRB3 HLA-DRB4 HMOX1 HOPX HP HS3ST2 HTR2B IER3 IFI16 IL10RA INPP5A IQGAP2 IRF8 ITGAM ITGB2 JAK3 JCHAIN KCNK17 KCNMA1 KCNT2 KRT14 KYNU LAIR1 LAPTM5 LCP1 LCP2 LGR6 LILRB1 LIPA LY96 MARCKS MARCO MCTP1 MGAT4A MMP12 MMP9 MMRN1 MS4A4A MS4A6A MS4A7 MSR1 MXRA5 MYO1F MYOCD NCF2 NEXN NPL PAG1 PCDH20 PDZRN3 PECAM1 PIP5K1B PLA2G2A PLA2G7 PLCXD3 PLTP PNMA8A POU2AF1 PPP1R1A PRUNE2 PTGER4 PTGS1 PTPRC PYCARD RARRES1 RBP4 RGS1 RGS5 RNASE1 RNASE6 RRM2 S100A9 SBSPON SEL1L3 SERPINA1 SERPINE2 SGK1 SIGLEC1 SLAMF8 SLC16A3 SLC18B1 SLC1A3 SLC22A3 SLCO2B1 SLMAP SMPDL3A SNX10 SOCS3 SPP1 ST8SIA4 SYNC TIE1 TIMP4 TLR2 TLR8 TMEM176A TMEM176B TMEM273 TMEM35A TMIGD3 TNC TNFAIP3 TNFSF13B TOX2 TPH1 TREM1 TTLL7 VAMP8 VCAM1 VMP1 VSIG4
